Gene lists read by software from the paper's tables and supplementary files (Rummagene). Names were converted to human gene symbols, whatever the organism studied; row order is not kept.

Genes (1425): YIPF3, GADD45A, CMIP, PRELID3B, RPS25, HNRNPA2B1, SEMA4A, WDR1, NADK, OGDH, MYCBP, NUDT21, MGST1, PSMD7, CCT8, KRT14, POLR3GL, NOP53, PPT1, IL36RN, METAP2, STIP1, SAT1, SLC31A1, ATP5PD, CHTOP, EPN1, COPE, GIPC1, ATP5F1E, CA12, CNPY2, ARF1, NDUFA2, PPP4C, HMOX2, SPINT2, RPS26, TTLL12, MT-CO2, APH1A, MAP2K1, ATP1B3, ALDOA, GDI1, TIMM13, SNRPG, UBQLN1, NAXE, FKBP2, DYNLT3, AMFR, SYNGR1, PA2G4, SF3A3, SLC25A3, FKBP1A, ATP6V0B, RPL7, SLCO1A2, BTF3L4, HNRNPL, ERO1A, TMBIM4, PRSS53, FBL, KRT15, SNU13, ADSL, PAX9, HSPA8, PSMA5, BTG1, ANXA2, SERPINB5, LIMK2, CSNK1A1, RPL36A-HNRNPH2, STK25, GSR, EIF4H, LBH, PHB2, HS3ST6, PSMB1, CKB, ARF6, BCKDHA, MT-ATP6, G3BP1, S100A9, NDUFB10, HSPA4, COX17, SNRPD2, TPM4, MYL12B, BCL2L13, SSR2, PPP1R7, CFL1, ATP5F1C, MANF, ARPC2, ATF4, LENG8, AK2, NDUFB5, CYB5R3, RAB1A, NACA, COX5A, RPL14, PTGES3, UCHL3, TOB1, SLC25A5, TRAPPC1, IER2, PTMS, SUOX, UQCRQ, ST6GALNAC2, SACK1C, RMDN1, PRR13, MRPL24, UGT1A1, NDFIP1, ALDH9A1, RBBP4, TPRG1L, NPEPPS, UTP14A, TAX1BP3, DDR1, NIPAL2, MTCH2, TPI1, PSMD3, DNM2, IL1RN, JUP, SCAMP2, DAP3, FBLN1, RPS20, ADAM15, KRT17, CD44, COX14, SPTSSB, UBE2Q1, SHC1, PCBP1, ORMDL2, RPS5, TRA2B, MED8, CNOT1, SMDT1, GSTM4, NDUFV2, UBAP2L, SMIM20, RPS17, CLCA2, METRNL, MORF4L2, PPP1R13L, IARS2, SDC1, COX7B, GSTM1, UFC1, CDKN1A, PYGL, RPL7A, EIF4G2, MAT2A, UTP6, RPS2, KRT23, MT-CYB, ATP5ME, HMG20B, AIFM1, BCL3, TMEM125, MRPL42, FUBP1, DCTN2, ANP32B, FLII, ABCD3, FADS6, GRHL1, COQ9, RNPEPL1, CYB5A, PPIH, TMED5, HDLBP, AUP1, SERBP1, ACTN4, DDX39B, RAB8A, RPS3, COX6C, RAPGEFL1, ANXA8, UQCRFS1, PSMA3, PI3, THAP4, P4HB, MRPL9, CYP26A1, CARHSP1, COPZ1, IVD, RPL12, TLE5, SLC25A1, RAB11A, POMP, RPL36, MTX1, GJA1, DHRS1, PCCB, DUOXA2, CCT6A, TGM3, ACAA2, RPS4X, UQCRB, WSB1, EIF4A1, PNRC2, HSP90B1, KAT8, KCTD1, NDUFB9, CLINT1, GNAI3, ACLY, BUD31, EPS8L2, NDUFB3, ARL6IP1, PFDN5, HSPA5, SERTAD3, KRT75, KLC3, NDUFA8, COPA, TMEM259, HNRNPH1, CMC2, TOMM22, PRSS27, EIF3C, TMSB10, FAHD1, ZFP36L1, ACADS, EPAS1, ERCC1, GNB1, RABAC1, NAPA, ZNF207, NT5C, ACADVL, RPL39, CREG1, ATP6AP2, ERBB3, NDUFS1, JUN, LAMTOR2, XBP1, PAWR, YME1L1, MCL1, DNASE2, LGMN, KRT16, RAB10, SRP14, ACADM, SERPINB4, MRPL37, PHLDA1, FAF1, TMED7, ZFP36, ADH5, CLPX, ACTR2, MDH2, CALCOCO2, GLRX, RPF1, GSPT1, HSP90AA1, SAMM50, CD9, TRAP1, S100A10, MRPL38, NDUFA9, NT5E, DYNLL2, ST13, PPP1R14B, PIN1, OXA1L, OLA1, BLOC1S1, ANKRD39, PRKAR1A, PAPSS2, DAPL1, LASP1, TUBA1B, RAB18, SFT2D2, CTDNEP1, CLIC1, CLTA, TGM1, CD164, MT-ND1, RPL37, AKT2, FABP5, SDHD, ESRP1, TPM3, MRPL11, PFN1, MAP2K3, DNAJC7, POLDIP2, COPG1, MKNK2, SLC35D2, PDCD5, RPL35A, EFCAB14, SORT1, DDX17, AP1M2, DNASE1L3, COL1A1, HNRNPA1, ECM1, CST6, BZW1, ACADSB, ATP2B1, CLK2, SLC25A11, MT-CO1, SLC38A2, HDGF, UBE2N, NDUFB7, MMUT, RPL5, EIF3L, VPS35, GRPEL1, HOMER2, ESRRA, LMAN2, RPS23, RPS16, MT-ND4L, VMP1, SIRT6, F11R, UBE2I, ATP5PB, TACSTD2, HSPE1, MLF2, SEC62, SCP2, MT-ND4, BRD2, XPOT, MFGE8, TMBIM6, PAQR6, NIPSNAP2, EGLN3, RPS4Y1, VPS25, ECHDC1, PPIB, ITM2B, MAPK13, ARRDC4, TUBB2B, PAIP2, HSPA1A, CD74, CYC1, SERPINB10, SPARC, COX4I1, IDH1, MT-ND2, ATP5F1A, NQO1, PSMB4, STAT3, FAU, PPIF, EZR, CD82, LONP1, PROM2, ATP5PO, SUMO1, NDUFC2, CLDN4, BSG, HSBP1, NFE2L2, LDHB, FAM32A, TRAF4, GSTP1, PALMD, SUMO2, EPCAM, NSDHL, RPL9, PKIA, OSBPL9, LMO4, TMEM147, AK1, ECH1, HNRNPU, NUMB, GLMP, SCO1, ATP5IF1, LSM6, EML2, PLIN3, LYPD5, TOMM6, MRPL45, SHKBP1, MPC2, NOP56, LETM1, PTPA, AHNAK, TM9SF2, PLXNB2, CDA, ARPC1B, ATP5MJ, SAR1B, TRIM29, ATP5F1D, TALDO1, FTH1, NONO, PHGDH, PSMA7, ILKAP, PPFIBP1, FAABTP, RPS29, CNN3, GRN, UGP2, PMPCA, THRA, PRDX3, SRSF3, FXYD3, HIF1A, TMT1A, PLPP3, SQLE, LSM7, KLF4, SRSF9, AKAP1, TSPO, RPN2, ENSA, SFPQ, OCIAD1, POLR2E, SUCLG2, CLTB, SRSF2, S100A8, RPL10A, ALPL, TMPRSS11D, TUBA4A, PNP, ATP6V0E1, SLC14A1, NUTF2, CSAD, PMVK, PSMB3, PRKCSH, PIGL, GMDS, PARK7, BAG1, ATP6V0D1, CWC25, ZNF750, SLC29A1, HMGCL, QSOX1, GDI2, DERL2, AHCYL1, SLC39A1, GRHL3, UBA1, PSMD2, CIAO2B, YWHAH, FAM162A, MYADM, IQGAP1, SDHB, IK, NSMCE1, CHP1, IGFBP5, BECN1, LUM, LGALSL, MTHFD1, EIF5A, HSPD1, DDX3X, PSMB6, ELOB, MMP2, FDPS, AGPAT2, LIMA1, ALG14, LYPD3, CINP, ATP6V1E1, PABPC1, COL17A1, RGS5, DHCR24, CSNK1G2, HSPA9, IFNGR2, WDR83OS, STAP2, RBX1, SLC35A3, KRT6B, ARSB, EIF2S3, RBP2, PSMB2, DDOST, KRTCAP2, GPI, CHMP2A, PDHA1, CRYAB, KDELR2, PRPF8, RPS7, TXNDC17, PRDX2, STAT6, SERPINB1, SDHA, NEDD8, GOT2, C6orf132, EDF1, SUPT5H, RAB7A, TP63, ACSF2, ECHS1, PTP4A2, YWHAZ, PRDX5, EIF4A2, GUK1, ANAPC11, NASP, ATPAF1, CD151, NDUFS7, GOLPH3L, STRAP, SCAMP3, MAOA, ATOX1, MYO1C, AKR1C4, NIBAN2, DPM1, ECHDC2, DHRS4, SPAG7, CAST, EIF4B, EBNA1BP2, TXN, UQCR10, TMA7, LGALS9, FH, LUC7L3, NMRAL1, CTNNB1, COPS6, ESD, JUNB, TUBG1, SHMT1, ZC3H12A, TMEM70, IDI1, TMCO1, SBDS, TKT, TMSB4X, SUCLG1, NUCLEOLIN, TUBB4B, TECR, SPINK5, UPP1, CCDC47, TMED2, YBX1, PSORS1C2, NDUFA1, ENDOU, ETFB, MALL, EIF4A3, PLPP2, VDAC2, RPL3, HMGA1, WLS, ARPC1A, SLC26A3, PCBP2, ACOT2, RHBDL2, CNBP, VPS28, NDRG1, NDUFV1, PHF5A, TUBA1A, RPL17, AHCY, RPL34, NCSTN, S100A11, RTN4, TUFT1, KRT78, GTF2B, RPS3A, TMEM208, YPEL3, APRT, VCP, A2ML1, IMMT, MT1E, CISD3, USP22, PLVAP, LYPD2, RPS14, KIF1C, USF2, RPL8, ATP5MC2, NDUFS2, PCDH1, LAMP2, PDAP1, MAFB, EVPL, RPS9, ZNF326, PSME3, DSC2, KDELR1, RAB5A, CC2D1B, UBALD2, TUBB, PPL, MMADHC, CAPZA1, PRDX6, KRT8, CHMP4B, RPL32, ME1, COX6A1, DDX5, FOS, ACTG1, DYNLL1, CYSTM1, H2AJ, HMGCS2, SCPEP1, GPS2, GABARAPL2, SRRM1, DCN, RPLP1, NET1, HADHA, TAGLN2, RBM39, GJB2, RPS21, MINK1, CDC42SE1, SNRNP25, EMP1, YBX3, METTL9, MAP7D1, D2HGDH, UQCRC2, MRPS7, LGALS4, SNX5, ABHD12, CNN2, EMC10, TARS2, ACTR3, GNG12, ATF6, NELFCD, NDUFA13, ADH6, PAFAH1B1, OCIAD2, MRPL28, HADH, PAM16, EIF1, H3-3A, CYTH2, ERP44, NDUFS5, SIRT2, NOP16, CAPRIN1, PRDX1, SHMT2, CDK9, PLP2, PIP, NECTIN2, PLIN2, HOXC6, MGST3, HSD17B2, EIF4G1, MINDY1, PTGR1, CST3, HIPK1, RPL23A, RAB5B, TMED10, ACTB, SLC61A1, IL1R2, PDIA3, NDE1, HDAC1, MOCS3, TXNRD1, RPL4, FUCA1, ZNF385A, SAFB, RAB5C, PDHB, FGFBP1, CCT7, SH3BGRL3, SLC9A2, MRPS35, MICALL1, CLDN1, FIS1, PSMD4, KRT12, SNX3, GNG5, PLCD1, ABCC3, PPP2R1A, VAMP8, CHP2, PFDN2, CHMP5, NHERF1, EIF3E, CRYZ, CSTB, RPL28, S100A2, S100A16, ITGA6, LGALS1, MBD2, RRAGA, RPL13, RPS6, HNRNPF, EEF2, LAD1, NDUFA11, MT-ND5, HNRNPUL2, MRPL12, DHRS7, TTC22, SRSF1, CDC42, ATP5MC3, RPLP0, ETFA, TXNL1, CD81, ARPC5L, RPL7L1, CCND2, TOMM40, LAMTOR5, CD99, MAP1LC3B, RAC1, TSFM, RNASEK, ALDH1A1, BZW2, ATP6V1B1, UBC, B2M, RNF167, RPS28, LGALS3, TMEM256, TMEM59, CCT4, VSIG10L, MICOS13, COPS3, UBXN1, HEXIM1, NCOR1, DNTTIP2, RPLP2, CXCL14, PTGR2, ANXA4, TUBB3, WAC, MEIS1, ETF1, SELENOW, SNRPD3, GSTM2, WDR55, VDAC1, CERS2, HCFC1R1, SRRM2, SNRPB, CD63, MACROH2A1, DAD1, WIPI2, PLEK2, GSTA1, CAT, MT-ND6, CTDSP2, RPL36A, SSRP1, TBCB, MAPK6, KHSRP, COX7A2L, RHOC, YWHAE, PTMA, FKBP8, OAZ1, SOX2, SRSF11, ATP6V1G1, MRFAP1, COPS9, CFDP1, RBMX, CCDC80, TMPRSS11A, PPDPF, KLF5, MIF, PDLIM2, SH3D19, RHOA, RPL27A, PFDN6, NAA50, RPS10, RPSA, ACP3, DAZAP2, LSM12, HMSD, RNF181, GRB2, SERINC2, CLTC, PKP3, SKP1, TMEM40, NDUFB6, LRP1, PPARD, RBM8A, B4GALT2, TUBB6, CPT2, ANG, ATP5MC1, TST, CMBL, TMEM45B, MPZL2, RPL13A, REXO2, PKP1, ZRANB2, AQP3, UBE2V2, HEBP2, FTL, DBI, HNRNPD, COX6B1, SSR4, TXNIP, RPS24, SLIRP, NPTN, CMPK1, EIF3G, PACSIN2, CALR, NSFL1C, GLO1, RPL27, RAB13, RPS19BP1, COX7A2, SH3GLB1, ARPC3, SNN, STUB1, CDC34, GSK3A, MRPS34, YWHAQ, CTTN, APEH, MRPS26, HSPB1, SEC61B, FKBP4, CSDE1, PPARG, DLST, CHCHD3, SLC16A1, SERPINB13, SFN, NPM1, ABHD11, PRELID1, SARNP, JAK1, EMC2, EMC6, EPHA1, DEDD, SRSF7, DSC3, EIF2S2, KRT5, LAMP1, MRPL10, CS, PLEKHF2, ISCA1, CTSA, CHMP1A, AP2S1, SPTAN1, SYNCRIP, BNIPL, BLVRB, PABPC4, AP2M1, PPA1, COX5B, PECR, HGS, SMG5, SDHC, CLPTM1, HMGN1, NDUFA10, RAB25, POLR2I, POLR2L, SF3B1, IRF6, NDUFA7, MTCH1, A2M, RPS27, EIF3K, EEF1G, RPS11, CTSL, RAB1B, HINT1, H1-0, SH3BP1, RPL35, IER3, CHI3L2, RPL11, ZMAT2, RABGGTB, TMED9, ACAT1, ILF2, ERH, PITPNA, RPS27L, BTF3, AKR1A1, RNF11, PITX1, PERP, ARHGDIA, UQCRH, NDUFS8, SPRR3, GNAS, LAPTM4A, ENPP3, NGEF, UBE2E3, PPP2CA, SET, ENTPD5, UQCR11, TOB2, GET3, FOSL2, TRIM28, SQSTM1, MCEE, RNPS1, GHITM, FBP1, GORASP2, CNFN, IVL, RPS13, IL36G, LMNA, TUBA1C, ATP5PF, TXNDC5, TRIM25, FKBP11, HNRNPK, LY6G6C, GNB2, EEF1B2, CDK4, RPS27A, EIF3D, B4GALNT3, CGN, S100A12, GABARAP, PSAP, EIF3M, EHF, HADHB, EMP2, H2AZ1, ATP5MF, ROMO1, WBP2, ATP1A1, GAL3ST2, DHRS11, FABP4, RPS8, HNRNPUL1, PDIA6, UBE2D3, RPS12, CISD1, CAPNS1, ELOVL1, NFYC, FAM234A, ATP6V0C, NUCB1, DAZAP1, TNFRSF1A, BDH1, CLUH, BNIP3, RPL31, DNAJA2, CRISP3, BNIP3L, AHCYL2, SOD2, PNKD, GTF2I, DGKA, ATG4D, MT-CO3, DYNLRB1, UBE2D2, PEBP1, MNMIP1, TIPRL, SLC1A5, VIM, GAPDH, PDK3, CDC37, BRD7, NAP1L1, ATP5MK, RBP4, TCF25, OS9, TPMT, UBE2V1, FUS, SH3GL1, SQOR, PRMT1, KRT80, IMPA2, PGAM1, ANXA1, TMEM79, NME4, PKM, BCAP31, ATP6V1F, EIF1AX, PFDN1, COX7C, EIF3I, TSPAN31, HSD17B13, C1QBP, BCAS2, COL3A1, UGDH, PEA15, MYL9, TWF1, ATP5F1B, SELENBP1, GGA1, CYCS, RPS18, RSL1D1, SULT1A1, GPX3, GSN, SDF4, EIF6, GNS, EFNA1, PGM1, PSENEN, THRAP3, NECTIN4, BHLHE40, SLC71A1, RPL23, TRAM1, MIER1, CCT3, ACOT11, PEX19, RALY, CBR4, TUFM, BANF1, PDCD6IP, EIF5, RPL10, U2AF2, MRPL52, TMBIM1, POLR2F, DNAJB1, COX8A, HIBCH, MEA1, PSMD13, SLC35B1, NME2, PSMB5, CNP, PLD3, ACO1, SDR16C5, RPL24, TAF15, EIF3H, MT-ATP8, MYL6, RPL18, MYH9, SRSF6, DSG3, RRBP1, AHSA1, MRPS23, PSMD11, HNRNPA3, YWHAG, SF3B4, TPD52L2, S100A14, HNRNPC, WNK1, SLC25A39, COA3, TSTD1, IL36A, MPRIP, NUDT4, ARL1, RACK1, PSMC5, PTPRF, DUOX2, BPNT1, PSMG4, ARHGDIB, GALE, CHD4, RPL19, PDZD11, PDLIM1, MCRIP2, GSTM3, RAN, HIGD2A, ZNF266, ATP5MG, DSTN, TXN2, MT-ND3, KPNB1, PSMB7, CAP1, RPL30, KRCC1, RAD23B, CAPZB, CTNNA1, MYLIP, IDH3B, RPS19, CA1, YWHAB, SEC61G, RPL6, HMGB1, PHB1, DECR1, RUBCNL, RPL29, GPSM2, RARG, ZNF185, IST1, NBR1, HERPUD1, PPIA, HNRNPAB, ATP6V0A1, TPT1, PDIA4, SSU72, UBA52, MDH1, KRT19, UBL5, PSME1, LIX1, HAX1, RPS15, AP3D1, USP7, SULT2B1, RAB2A, RPL18A, RAB24, CANX, SRPRA, RCAN1, RPL37A, TAF10, ALAS1, PTBP1, UBB, UBE2S, CYB5B, PIM3, NDUFAB1, RPS15A, S100A4, PGK1, ETHE1, CSNK2B, PRPF38B, EEF1A1, NDUFA3, RNF10, MATK, PSMC4, EEF1D, ACO2, CCT2, RPL38, COQ2, MPST, RPL26, SYNGR2, RWDD1, AQP5, MAGOH, PPP1CB, DUSP14, ITGB4, MAL2, RAP1A, NDUFA6, LSM14A, LDHA, NDUFA12, CALML5, RPL21, ESRP2, DSP, RPL15, ETFDH, UBAC1, FMO5, ARNT, CTSB, CFB, HECTD3, KARS1, SMAP2, UBE2B, UQCRC1, CHCHD10, SLURP1, TFRC, PSMD8
Column: 41598_2018_37397_MOESM10_ESM.xlsx-AUTOREGRESSIVE_D0_VS_D3-Gene_Name
Caption: Dataset S4-(3)

Genes (1303): FKBP4, IDH1, CDK9, TAF15, YBX1, PHB2, RPL8, APRT, UQCR11, COX17, MRPS26, TECR, ASB2, HSP90B1, CNP, FUS, MICOS13, PNKD, PRDX3, TBCA, CLSTN1, CSDE1, COX14, SLC25A3, PPP1R13L, AKR7A2, RPS21, PEBP1, TUBA1A, PPP1R14B, MT-ND6, PEX19, DECR1, TUBB2B, TRAPPC1, HDAC1, GNB2, MCRIP2, SPINT2, CLUH, UBAC1, ANG, OAZ1, NIPAL2, CTTN, PCYT2, CD63, RAB8A, HNRNPK, MRPL41, TMSB4X, RHBDL2, PDIA3, HNRNPAB, UQCRH, RBM4, TOMM22, PSMA5, TMBIM6, POLR2G, MT-CO1, ANP32B, MGST1, SHC1, ETFA, UGDH, RPL27A, RPS15, EHF, BAG1, PRDX5, CDA, MLF2, CRISP3, AURKAIP1, AK1, SSRP1, EIF3E, NDUFS5, GPS2, DSG3, IQGAP1, MYL6, ARF6, AHSA1, MYLIP, UQCRQ, SF3A3, DGCR6L, CHCHD7, PAPSS2, SERINC2, HS3ST6, S100A9, VASP, LDHB, CAPNS1, PSMB4, ECHDC2, RPS13, RPS23, SLC61A1, CLU, MALL, EPCAM, GNAS, S100A16, RPL14, ACTR2, ATP6V1F, ARF1, EMC4, ACTB, ACAT1, HMGA1, DEDD, SSR4, ATG4D, AMZ2, EZR, TXNDC5, RPLP0, ROMO1, NACA, LYPD2, UQCR10, ABCD3, NECTIN2, RPL24, ZYX, MMP2, THRAP3, RPS11, RNF167, CMBL, DSC2, LGALS4, NDUFS6, ERH, HNRNPD, PPIA, MRPL58, TXNDC17, PGAP6, UCHL3, TMA7, NHERF1, CLTA, ZNF385A, COPE, ST13, DDRGK1, SPARC, PDHA1, CTNNA1, F11R, CD81, CAPZA1, MGST3, HNRNPH1, RPS2, PRELID1, CDC42SE1, RCAN1, SLURP1, RAPGEFL1, PSMB7, TMPRSS11A, WIPI2, CISD1, CYC1, GSTA2, EIF4A1, TNFRSF1A, FKBP2, LAD1, MRPL45, HOXC6, H2AJ, EIF1, HSPE1, WWP2, SOX15, IL1R2, ATP6V0E1, FUNDC2, SRSF2, HNRNPL, TBCB, SFN, GNG5, LAPTM4A, SCP2, SMDT1, ILF2, SERPINB13, RPSA, POLR2F, SERPINB10, HSPA9, COX6A1, S100A12, SLIRP, RPL31, PNRC2, CTSZ, MRPL2, CLDN4, MRPL9, TUBA4A, ACTG1, DYNLL2, RABAC1, STK25, RPL13, MCL1, ESD, MT-ND4L, CYSTM1, LONP1, POLDIP3, NDUFB3, TOMM7, TPM3, ATP6V0C, ATP5F1B, FGFBP1, RPL7, OVOL1, CCT4, TMEM258, TRABD, FTL, RPS24, DSP, HNRNPUL1, TST, RPS17, RAB11A, MRPL24, H1-0, PFDN2, IL1RN, HMG20B, YWHAB, DAPL1, SPRR3, UGT1A1, EIF4A3, LAMTOR5, MPZL2, HINT2, ATOX1, ENDOU, MRPS18A, ERBB3, SUOX, ITPKC, PTGES2, NDUFB6, ACADM, COMMD6, SLC25A1, ATP5PD, RBX1, ITM2B, UBC, PNP, GUK1, STIP1, CAP1, PA2G4, HSD17B10, EIF3L, KDELR2, IDH3B, LAMP1, RPL26, FAM162A, CYCS, RPL35, CLTC, MICALL1, AGPAT2, KRT6B, NMRAL1, GSTM2, MDH1, GPC1, GRHL1, GDI2, RNPS1, PHGDH, DNM2, EIF3C, KRT19, NASP, ARPC1B, PRDX1, PPARG, CHMP6, SDC1, NDFIP1, ANXA4, JUP, TCP1, NPEPPS, PAM16, CD151, LGALS9, CCDC80, TMEM160, YIPF3, SREBF2, RCC2, TMEM40, TGM3, PTPA, ACO1, SEC62, BPNT1, UBE2S, TXNRD1, SAFB, CMC2, P4HB, RHOA, ATF4, EVPL, SPTAN1, JUN, MRPL27, IRF6, IFITM3, PSMD3, RBM8A, OCIAD1, ANXA1, TXN, PAQR6, IVL, EIF5, MT-CYB, IK, PMPCA, EGLN3, EIF4B, TRIM29, NDUFA7, EIF3G, FLII, PSMD4, RPS9, NFE2L2, RPS8, DBNL, TPM4, GAL3ST2, SNRPD2, HSPA1A, MTCH1, TMED9, EEF1G, RPL18, TUBB, ATP5IF1, RPS27, ACADS, PSMB3, PPIF, MGP, RAB5C, PITX1, MT-ND1, TMBIM1, NME4, ANXA2, SLC25A11, HIGD2A, KDELR1, YWHAZ, DDX17, IL36A, CNBP, AKR1A1, YIF1A, OGDH, PIGC, RBP4, FXYD3, RPL29, SEC61G, COX4I1, PDK3, CST6, NIBAN2, COPG1, VMP1, XBP1, UFC1, FMO5, IMPA2, RNF181, FKBP1A, COX8A, RAN, GSTP1, BZW2, TUBA1C, RHOC, ABCC3, UPP1, PRDX6, TRAF4, MKNK2, CLINT1, UBE2B, KRTCAP2, PRMT1, SET, MMADHC, CYB5B, KRT16, GSTA1, AQP5, BHLHE40, UBA52, DLST, CYB5A, SPCS1, PPL, MEA1, COX7A2L, ARLN, PLCD1, HCFC1R1, ST6GALNAC2, KCTD1, ATP6V0A1, A2M, RPS18, TPRG1L, RPL36A, RPS4Y1, PGAM1, BDH1, MATK, SERBP1, KRT75, SNRNP25, RPL19, PSMA7, NDUFA11, FADS6, CC2D1B, TMEM45B, EMC10, BNIP3, CHP1, CAPZB, DHRS7, GSR, DDX39B, A2ML1, ECSIT, AP2M1, ESRP2, STOML2, VDAC1, ARHGDIA, BNIP3L, RPS26, HNRNPC, PTPRF, SDHA, PAIP2, PSMG4, G6PD, COX7A2, MAL2, CYB5R3, SDF4, ECHDC1, PCDH1, MRPL55, TMED10, PFDN5, SKP1, S100A4, COL1A1, MAGOH, HNRNPA1, LMNA, RPS4X, RPS7, SEC61A1, SIRT2, PRELID3B, ACSF2, EEF1B2, RPL10A, EIF6, NDUFA3, TACSTD2, SRSF3, PROM2, CALR, SUCLG1, SBDS, FIS1, RPL17, NIPSNAP2, CST3, ZNF266, CA12, ACADVL, TSKU, KRT17, PERP, CYP26A1, CDC37, DGKA, ATP5PO, PSMB5, LGALS3BP, UBE2D2, AP2S1, TMC4, CS, CMPK1, GSN, TMEM79, OAZ2, CGN, RNASEK, UBA1, THRA, NDRG1, HMGB1, UQCRB, EIF3D, COX6C, RBM39, ARPC5L, PYGL, ATP5F1A, RPL23, SERTAD3, TUBA1B, BNIPL, MTCH2, NDUFS8, RPL27, NDUFC2, ATP6V0B, NDUFA13, POLR1D, POLR2L, PALMD, ERCC1, B4GALT2, COA3, AHNAK, ADAM15, GJB2, RPS3A, TSPO, SDR16C5, TPT1, CBR3, RPL7A, DUOX2, BANF1, MIF, SUMO2, POP7, CTDSP2, RPL4, RPL35A, KRT5, NDUFB8, SUCLG2, UBL5, S100A11, GAPDH, PSME2, PCK2, TRAPPC5, EPAS1, PPP1R7, APEH, LYPD5, GMDS, LYPD3, ABHD17C, AKAP1, ARPC4, SSR1, JUNB, HADH, TSPAN31, HDGF, S100A10, MAF1, ETFDH, UBXN1, FUCA1, NGEF, CUEDC1, HSP90AA1, RPS27L, CCT2, M6PR, PHB1, CNFN, VPS25, SPTSSB, PSMD13, DNAJC7, PPP1CB, CD9, NDUFB10, GLMP, REXO2, RNF220, NDUFS3, ANXA8, CA1, MRPL11, PSMA6, MRPL37, DSTN, VIM, VCP, SERPINB4, ECHS1, ALDOA, SFPQ, RPL13A, UQCRC2, SYNGR1, KRT12, ACTN4, PGM1, SLC1A5, ATP5MF, TPD52L2, ORMDL2, HMGCL, SF3B6, EEF2, CISD3, ADH6, LSM7, TUBG1, CSTB, CTSB, HMGN1, CD82, TMEM14C, SDHB, PTGR1, NOP53, RPL39, RPS20, SEMA4A, NDUFV2, CCNI, CAST, NDUFA9, SAT1, BSG, ATP5F1C, ATP6V0D1, BCL2L13, RPL37A, EIF4H, UBB, COX6B1, MT-ATP8, MRPS5, ZFP36, COQ9, YWHAG, CHMP4B, CDC42, RPL5, CYP2B6, BTF3L4, FABP5, FAM234A, USP22, PSMC4, SEC61B, PDHB, IMPDH1, DDR1, TXNL1, ADH5, FBL, UTP14A, EIF2S3, SNX5, LUM, EIF4G1, NAA50, PRKCSH, MED21, IGFBP5, GJA1, DNAJA2, SLC25A5, TMEM147, ATP6V1G1, AUP1, KRT15, METAP2, OSTC, CTSA, MRPL10, DDX5, EIF3I, COX7B, CPT2, ADSL, VDAC2, SNRPG, MDFI, RPL21, SQSTM1, RBP2, CHCHD3, HMSD, SRSF9, UQCRC1, CFL1, MPC2, NT5C, GNAI3, SDHC, EMP1, ABHD11, HSBP1, DCTN2, DNAJA1, MRFAP1, CNOT12, HADHB, CSNK2B, PPDPF, RPL28, WSB1, CLTB, PLIN2, GABARAP, MT-ND3, CERS2, RAB13, RAB7A, PAFAH1B1, KRT8, RPS3, ARPC1A, YWHAQ, KARS1, MVD, ARNT, PABPC1, RPS6, WDR1, PSMC3, MBD2, DHRS4, UGP2, ATG101, STAP2, PUF60, POLR2I, RPL36A-HNRNPH2, RPS5, TSTD1, RPS16, ATP5MG, TKT, PSMC5, ACOT2, IDI1, SH3BGRL3, ATP1B3, BUD31, SLC25A39, ABHD12, CNN2, HSPA8, LDHA, ACAA1, ERGIC3, VAPB, CTDNEP1, FKBP8, ISOC2, ATP5PB, GET3, PSMD7, PTBP1, ITGB4, TSFM, PRDX2, PMVK, SELENOW, SRRM2, RPL38, RPL10, PTGES3, DNASE1L3, ETFB, MCEE, SDHD, NDUFA2, RPN1, PPP2R1A, SERPINH1, S100A1, IL36RN, RAB1A, SF3B4, ENTPD5, SCAMP2, SPINK5, ARPC2, CRYZ, IDH3G, PDZD11, PPP2CA, GPI, S100A14, ENSA, ACO2, SRSF1, MT1E, PSMA3, DAD1, MMUT, NDUFV1, YBX3, MT-ATP6, FABP4, GGA1, UBXN4, BTF3, CLPTM1, PLPP2, TTLL12, TLE5, ATP6V1B1, LY6G6C, SHMT1, ATP1A1, UXT, PSMB2, LIMK2, SRP14, PPP4C, EEF1D, FBLN1, KLF4, TAGLN2, GSTM3, LSM6, KRT14, RPL6, RPS14, UQCRFS1, TAGLN, CHTOP, HAGH, TOMM6, IST1, AKR1C4, COX7C, NDUFS7, HINT1, FH, PLP2, UBE2N, CRYAB, NEDD8, HEBP2, HNRNPA2B1, PCBP2, B2M, MT-CO3, GSTM1, COPS6, VKORC1, HSPA4, MRPL42, ATP5MC2, MRPL28, CSNK1A1, HSPB1, ATP5F1E, EMP2, ATP5MJ, TP63, TALDO1, RPLP2, EIF3H, NDUFB5, ELOB, RPLP1, GLO1, MDH2, MYO1C, HMGCS2, TMEM125, TMED2, SHMT2, EPN1, VPS28, PRKAR1A, MNMIP1, PKP3, CNPY2, LGALS3, ACOT11, DAZAP2, HADHA, DCN, HNRNPF, EPS8L2, S100A8, SCPEP1, ESRRA, CD44, ATP5MC1, TRAM1, RPS19, MORF4L2, LAMTOR4, ARPC3, D2HGDH, LAMTOR2, CD164, NDUFA6, U2AF2, MTHFD1, RPL37, RPL11, SLC14A1, ZRANB2, IGLL1, IARS2, MINK1, PABPC4, CCT7, CDKN1A, GSPT1, CAPRIN1, CTNNB1, SMIM20, NSA2, TUBB4B, COX5A, CDK4, PLVAP, CXCL14, ALG14, PSAP, PLD3, ACADSB, NDUFB9, NUDC, HAX1, PGD, RPS12, PTMA, LBH, SAMM50, DYNLL1, SNU13, SIRT6, TMSB10, PDLIM2, SMG5, ANAPC11, MT-ND2, TIMM13, CHMP5, FAU, FOSL2, MYH9, GNB1, MT-ND5, RGS5, POLDIP2, MAPK13, HDAC5, HNRNPU, PGK1, RNF10, ZNF185, KIF1C, CCND2, THAP4, POLR2E, EEF1A1, ERP44, RPL18A, SLC29A1, CIAO2B, EIF4A2, EIF1AX, ZNF207, RAB24, NDE1, TARS2, RAB25, PTP4A2, CKB, SURF1, MT-CO2, AHCY, DERL2, RUBCNL, PDCD6IP, RPS27A, PI3, TAF10, ATP5F1D, RPL15, TUBB3, RALY, SORT1, ATP5MC3, HNRNPA3, SLC9A2, STAT6, NDUFS1, GOT2, SQOR, PCBP1, PSMB6, MAN2B1, EIF4G2, NDUFAB1, SRSF5, FUOM, NAXE, PLXNB2, BCAP31, GLRX, TOM1, COPZ1, RPN2, RNF11, PFDN1, PSMB1, FBP1, C1QBP, TMEM59, STUB1, NDUFA8, TMT1A, NUCLEOLIN, CAT, UBE2D3, CWC25, HDLBP, PFN1, ARHGDIB, LTBP4, ABHD14B, CRIP1, OXA1L, CINP, COL17A1, NDUFS2, RPS25, RPS15A, CTSL, NECTIN4, DPM1, COPS9, TUBB6, H3-3A, BTG1, RPL3, RPL34, EIF3M, NAP1L1, CREG1, DNAJB1, TGM1, CHMP2A, ATP5PF, SH3GL1, MPST, NSMCE1, LMAN2, ATP6AP2, RAC1, PRSS53, TXN2, GRN, SELENBP1, ME1, TMCO1, PDLIM1, ELOVL1, NPM1, SNRPB, ZC3H12A, TMEM208, MTX1, MRPS2, SSR2, AHCYL1, KRT78, PCCB, S100A2, DUOXA2, OARD1, EIF2S2, SLC39A1, OTUB1, OS9, CD99, TMEM256, MAOA, MANF, PRSS27, NT5E, SF3A1, CCT3, KLF5, TPMT, BCKDHA, CHCHD10, TUFM, NDUFA1, TPI1, FTH1, ZNF750, RACK1, EIF3K, UBALD2, SARNP, PRPF8, CNN3, ACAA2, NME2, EMC2, DYNLRB1, EMC6, UBE2Q1, SUMO1, COX5B, COL3A1, ESRP1, RPL23A, TXNIP, MYL9, EPHA1, MAT2A, GORASP2, TRIM28, RNPEPL1, NET1, PKP1, AHCYL2, RPL30, CLCA2, PLIN3, UBAP2L, SRSF11, GSTK1, RPS28, CLDN1, PDAP1, COTL1, PPIB, CALML5, PFDN6, GNS, NOP56, CANX, SERPINB5, PSMD8, ETHE1, IER2, ALPL, LGALS1, SH3BP1, ZFP36L1, VTI1B, ECM1, METRNL, SULT2B1, TMEM248, CLIC1, WDR83OS, SNRPD3, RPL9, MRPL12, PKM, IER3, MACROH2A1, CD74, ATP5MK, SLC26A3, NDUFA12, ELP5, DHRS11, SLC16A1, RPL36, PTMS, EDF1, BAG6, RPS29, LAMP2, EBNA1BP2, IVD, AP1M2, PRR13, SLC6A8, DHRS1, SSU72, RPL12, ECH1, SNRNP70, AK2, MRPS18B, NSDHL, PAX9, FOS, BLVRB, OCIAD2, MT-ND4, NUCB1, QSOX1, NDUFB1, PDIA6, ZDHHC4, SNN, SYNGR2, TMPRSS11D, MFGE8, NDUFA10, PSENEN, ATP5ME, NAPA, NUTF2, PDIA4, ANKRD39, GHITM, APH1A, AQP3, HSPD1, FAM32A, PSMG1, BLOC1S1, PIP, DPM3, TAX1BP3, STK24, RPS10, SULT1A1, DBI, YWHAE, NADK, MRPS34, GSTM4, CDC34, IL1A, PSME1, POLR3GL, TOMM40, USF2, LMO4, HMOX2, NOP16, HSD17B13, NDUFB7, SCAMP3, SNX3, MRPL52, CCT8, HSPA5, MYL12B, GPX3, NDUFB4, ALDH1A1, UBE2I, PIGL, PARK7, HSD17B2, EIF5A, NONO, RPL32, POMP, ATP6V1E1, NDUFB11
Column: 41598_2018_37397_MOESM10_ESM.xlsx-AUTOREGRESSIVE_D0_VS_D7_W_B29-Gene_Name
Caption: Dataset S4-(3)

Genes (1208): TPT1, HNRNPL, DUSP14, ATP5MK, PABPC1, RPL36A-HNRNPH2, GSTM4, ATP5MC2, UBE2Q1, DSC3, RPS7, HINT1, RAB7A, NAP1L1, RPL15, RPS28, GABARAP, POLR2F, COX6C, DECR1, TMED7, PCBP2, RWDD1, BANF1, SLURP1, KRT16, PPL, TPRG1L, DBNL, PRKCSH, TUBG1, A2M, SH3GL1, MBD2, PIP, HSPA5, IST1, DNTTIP2, ATP5PO, AKT2, CLTB, CDC37, RPL23A, RAB10, KLF5, PLPP2, EIF3H, THAP4, NDUFB2, ARPC2, COX7B, ENDOU, CNN3, HCFC1R1, RAB1B, EMP1, PSMA5, SLC39A1, S100A9, ATP5MF, CSTB, EIF3G, GNB2, HERPUD1, CAT, CISD3, STK25, UPP1, TLE5, KRT8, MTCH1, TRIM25, NDUFA12, NDUFB6, PSMA3, PTBP1, CD151, CMIP, CKB, ITM2B, PRDX6, CLTC, GSPT1, STAT6, TMPRSS11A, KRT14, FKBP8, GNS, TSPO, IK, ABCC3, COL3A1, TOMM6, UGP2, MAP2K2, RNASEK, TECR, TRIM29, NUDT4, SRRM1, UBE2D3, ATP6V0D1, LENG8, DCTN2, MRPL28, SDHA, CARHSP1, DNAJA3, HSP90B1, LGALS1, CCT2, ARL6IP1, CD82, RAN, RPL18A, PPP4C, WAC, RAP1A, MAOA, PLIN2, MPZL2, HAX1, B4GALT2, PSMD3, UTP14A, WSB1, TUBB, COX6A1, S100A14, RPL10, HNRNPU, PLVAP, SNRPD2, CD63, ARPC3, IGFBP5, SERPINB4, TM9SF2, KRT15, TXN, PDK3, SLC25A3, SDC1, PALMD, DDX3X, TMEM79, GJA1, CSNK2A1, PIN1, ERP44, ATP6V0B, TPM4, NIPSNAP2, PPIA, RALY, PFDN5, CINP, RBP4, RPS15, EIF3K, PKP1, CHCHD3, ACADSB, YWHAZ, RPS18, UBE2N, MEA1, EIF1, ARHGDIA, FIS1, RBM8A, HADH, TMT1A, CAST, BTF3, ACADVL, TALDO1, POLR2L, ATP5F1B, NDUFA6, HNRNPA1, MPRIP, MGST1, VCP, SET, SERPINB13, UGT1A1, NDUFB8, NT5E, MAPK1, RPS3A, DEDD, CANX, HNRNPC, SF3A3, RPL4, SNRPG, PDAP1, PPIF, RPS19, PTGR2, CLDN1, CDK4, PPP1R13L, RPL27A, CISD1, ESRP1, NDUFV2, ALDH1A1, ATP5ME, HMOX2, PRELID1, NECTIN2, BAG1, EIF1AX, BHLHE40, CIAO2B, MRPL3, GNAS, SLC25A11, RPS21, ANXA8, CHCHD10, GAPDH, SRSF7, SPCS1, S100A11, KDELR2, TXNDC5, SLC25A5, PLEK2, NPEPPS, EEF1A1, IVL, IGLL1, SPTSSB, ATP5MC3, CLIC1, WIPI2, RPS16, GORASP2, TMEM125, U2AF2, COX8A, SERBP1, ADAM15, SRP14, FAM162A, NAPA, ABHD14B, MTHFD1, BUD31, EIF4B, THRAP3, SLC25A39, PSMB6, MYH9, RPL7, WLS, LIMK2, ATP6V1G1, YWHAE, UBXN1, SNRPB, CAPZB, NEDD8, LRP1, DCN, NECTIN4, KRTCAP2, PSENEN, NFE2L2, UBA52, PFDN6, ARPC1B, KCTD1, ZFP36, MMP2, TRABD, VPS25, ACO2, EFHD2, PERP, RPS2, EIF3L, DAPL1, ATP1B3, DERL2, H2AJ, PNRC2, PDHB, MCRIP2, SLC35D2, NDUFB10, ABHD12, ANXA1, COX6B1, HADHB, TRAPPC1, PTMS, KARS1, EPN1, PSMD8, GSN, DHRS7, PMVK, ECHDC2, PRSS53, CCT4, COPZ1, ECM1, LAMTOR5, SRSF1, RPL11, CD74, LUM, FKBP2, PAX9, KRT6B, NACA, POLDIP2, SULT1A1, CLCA2, BDH1, ZNF326, UQCRQ, RPS4Y1, MYL12B, ERMP1, PLIN3, FAM32A, COX4I1, DNM2, GUK1, RPS19BP1, GSTP1, SERINC2, MRPL9, SAMM50, GET3, SLC25A1, RBP2, MT-ND5, EIF4G2, PI3, EGLN3, ROMO1, PAQR6, TSKU, MINK1, MACROH2A1, EMC2, ATP5PF, COX7A2L, POMP, SDHC, PSMB7, CD164, GAL3ST2, COX5A, AQP3, EIF6, COA3, AUP1, PSMB1, RPL13, RPL7A, DDOST, HSPD1, KIF1C, NDFIP1, SQOR, ACO1, CNP, RPL35, UFC1, CCT8, POLR3GL, VDAC2, DSG3, OS9, DHRS4, CHMP2A, PSMG4, SLC35B1, PDIA3, TMEM40, HSD17B2, MT-ND4, SDHB, ARF4, EMC6, MMADHC, UQCRH, CSDE1, RUBCNL, ACOT2, CTNNA1, EIF5A, SULT2B1, NDUFB11, TUBA4A, RBX1, NDUFA11, PA2G4, TAGLN2, ECH1, TRAPPC5, SSR4, NDUFAB1, MTX1, PRDX1, GALE, RPL36A, TACSTD2, ME1, HOXC6, SCAMP3, MCEE, FUCA1, PPP1R14B, SMDT1, CAP1, MYO1C, VPS28, RPL38, EIF3E, OLA1, PPDPF, ACLY, COPS9, LYPD2, ATP5PB, IL1RN, DDX39B, CCDC80, CYSTM1, RPL29, MANF, ETFDH, ERGIC3, IDH3B, ZNF185, PGM1, HECTD3, ECHS1, FBL, HNRNPA3, EIF4A2, ACOT11, GLO1, TXN2, NADK, SPRR3, XBP1, UBQLN1, LAMTOR2, DDX5, OCIAD1, FGFBP1, MDH1, LAMP1, MTCH2, LYPD5, CMPK1, TUBB4B, AKR1A1, MAPK13, EMC10, HSBP1, SLIRP, NAXE, ACTR3, SNN, NDUFA10, RAC1, CDKN1A, ZRANB2, LAMTOR1, ATOX1, WDR1, CAPZA1, OCIAD2, CXCL14, TAF10, TUFM, TMEM45B, PAIP2, PFDN1, TAF15, ST13, PPARD, CDC42, STUB1, PGK1, SCPEP1, FUBP1, ATP6V1E1, RPL30, AP2S1, ACADM, ACAA2, PTPRF, SUCLG2, DNAJA2, UQCR11, RPLP1, TXNL1, TMED10, PDIA6, RAB5B, SUCLG1, PAPSS2, MACF1, RAB5C, COX7A2, GPX3, IRF6, AKR1C4, NDUFS2, GSR, PECR, MRFAP1, SYNGR2, RPL8, SMG5, B2M, SFPQ, SHMT1, HMGCS2, RNF11, RABAC1, PAWR, ELOB, PSMA6, HS3ST6, BCL2L13, SEC61B, FMO5, SERPINB5, ADH6, FH, DNAJA1, STK24, EDF1, S100A10, PRELID3B, SH3BP1, SNRNP25, TUBB3, RBM39, IMMT, CCDC47, TMED2, CD44, FBLN1, TMSB10, IDH1, JUP, RPS27L, ATP5F1E, RPL10A, EIF2S3, MCL1, IDI1, HMGB1, GHITM, MYL9, EIF3I, ATPAF1, TBCA, YWHAG, GRN, KRT12, TMSB4X, CTSA, ACTR2, YBX1, MLF2, CWC25, CSNK1G2, TP63, NONO, FBP1, DGKA, KRT75, EIF3M, PPP2R1A, PCBP1, RHOC, HSPA8, ATP6V0C, MAPK6, CYC1, LAD1, HMGN1, RPL17, NOP56, CTTN, UQCRC2, APH1A, TSFM, GNAI3, EIF4H, CYB5B, ELOVL1, PTMA, PPP2CA, EIF4G1, TXNDC17, SELENOW, SH3D19, BZW1, G3BP1, LMNA, UQCRC1, HSD17B13, MT-ND3, SAFB2, BPNT1, TUBB2B, RPL37, NCSTN, DSP, SLC38A2, SFN, LGALS4, APEH, MRPS35, SMIM20, GPS2, RPS9, MRPL58, IL36RN, RPL34, ARF6, KRT19, SERPINB10, PRKAR1A, KTN1, MT-CYB, AGPAT2, PHB2, TRIM28, FTL, NUCLEOLIN, DPM1, BCKDHA, TRA2B, RNF220, JUN, TMEM147, ARPC1A, NGEF, ATP6V1F, RPS29, EPHA1, ADH5, YWHAB, NDUFS5, ATP5IF1, LAMTOR4, NDUFA8, SREBF2, B4GALNT3, TXNIP, NME2, ST6GALNAC2, EEF1B2, PIGL, TSPAN31, SBDS, GNG5, SSRP1, PLD3, RPL13A, DYNLL1, NECTIN1, RPS11, BLVRB, M6PR, RRAGA, CYP2C18, SPINK5, SEPTIN7, AHCYL2, PPARG, MT-ATP6, NUTF2, TAX1BP3, LDHB, MDH2, NT5C, CFL1, CD99, MNMIP1, MRPL12, ABHD11, CAPRIN1, BTF3L4, PDLIM2, RHBDL2, ATP5MG, SRSF3, HMGCL, RPL28, PAFAH1B1, STIP1, ANKRD13A, FUS, PCDH1, ATP6V0E1, DSC2, TGM3, SELENBP1, RACK1, TMBIM1, SAFB, FKBP1A, NDUFB4, RNPEPL1, HDGF, FKBP4, PRDX5, MRPL37, IARS2, PPP1R7, RPL37A, PDIA4, LGALS3, SKP1, STAT3, RPS6, SNX3, TST, NUCB1, USF2, MRPL10, LIX1, IL1R2, SHC1, QSOX1, MPST, SRSF11, NET1, DHRS1, CA12, MT-ND6, GOT2, CNBP, RPL12, CFDP1, ZFP36L1, CHMP4B, NASP, ETHE1, RGS5, UBAP2L, MT-ND2, CLINT1, THRA, DLST, ZNF750, ORMDL2, HDLBP, RPL31, CYP2B6, ANAPC11, HNRNPUL1, RPL9, UBB, RPL14, TMPRSS11D, UBL5, EML4, CNN2, GSTA1, SPARC, RPS8, CALR, CGN, S100A2, GMDS, IL36G, EIF3C, PRDX3, PRPF8, SQSTM1, BAG6, UGDH, RNF10, TKT, TBCB, H3-3A, CYB5A, NIPAL2, PTPA, OAZ1, CD9, TPM3, TOB1, MT-ND1, KDELR1, ZNF266, YWHAQ, NDRG1, RPL32, CRYAB, A2ML1, NDUFA13, RPL39, RHOA, EEF2, COX17, IMPA2, PHB1, GPSM2, CYP26A1, RAB14, RPL35A, TTLL12, GLRX, HSPA9, SLC16A1, PTGES3, NDUFA7, BRD7, PSMA7, PRMT1, TPMT, COX7C, MIF, PRPF38B, ATP5F1D, MAL2, STRAP, HSPA1A, PSMB2, ACTN4, EEF1G, NDUFB9, BCAP31, TMA7, DAD1, RPS23, ALPL, ATP1A1, ENTPD5, EIF4A1, RPS10, PCCB, COPS6, HNRNPH1, DDX17, ATP5MJ, GABARAPL2, PTGR1, AP2M1, SIRT2, POLR2E, UBAC1, RAB24, SH3BGRL3, HSPB1, PITX1, PSMC5, SNU13, ATP6V1B1, RPS26, CES1, EZR, KRT5, MGST3, ECHDC1, MICALL1, RPL26, PSAP, AKAP1, DDX31, CHTOP, SHKBP1, CTNNB1, CLDN4, ATP5MC1, JUNB, CS, CALML5, CRISP3, RPL5, ETFB, PDLIM1, ACTG1, CLTA, EIF2S2, FABP4, TMED9, BLOC1S1, VMP1, NMRAL1, EIF3D, EMP2, HNRNPF, NDUFV1, ACTB, MT-CO1, TARS2, PEBP1, OGDH, ACADS, UQCR10, COX5B, ERCC1, VIM, MT-CO2, AMFR, CALCOCO2, ATF4, SQLE, NDUFB3, MKNK2, LMAN2, RPS24, COX14, RPLP2, HNRNPK, ETFA, HMSD, RPS15A, NDUFS1, SLC9A3, RAPGEFL1, MATK, ARPC5L, CLUH, MT-ND4L, NDUFS7, KHSRP, PSMD7, TRAM1, UQCRB, BTG1, FAU, TRAF4, EIF5, RPS17, JAK1, RPL21, MYL6, OXA1L, PLP2, AQP5, RNF181, MRPL24, CTDSP2, MFGE8, HNRNPA2B1, S100A12, IL36A, UQCRFS1, BSG, RPSA, CPT2, AHNAK, SLC1A5, KRT80, SEC61G, PPP1CB, P4HB, APRT, HDAC1, PNP, CMBL, EIF4A3, POLR2I, MT-CO3, TGM1, PFDN2, OTUB1, PNKD, AP1M2, SAT1, CREG1, MALL, HNRNPAB, MICOS13, SUMO2, NDUFB5, CSNK2B, RPL6, IFITM3, HNRNPD, GRB2, NDUFB7, TMEM208, PEX19, TSTD1, TUBA1B, RPS12, RPS14, BNIP3L, SDR16C5, PLS3, RPS4X, SRSF2, LSM14A, CDC34, CDK9, CD81, SLC9A2, TMCO1, CHP1, RPLP0, SOD2, RPS13, FXYD3, COPA, IER3, UBA1, SF3B4, S100A16, SNRNP70, NAA50, EWSR1, NHERF1, SUOX, LGALSL, OSTF1, FABP5, UBALD2, S100A4, EHF, SCP2, PKP3, CLSTN1, CTSB, CCT7, SUMO1, PARK7, UBC, YBX3, GJB2, CSNK1A1, TOMM7, EEF1D, PFN1, ZNF385A, PSMB3, ACSF2, ATP5PD, GNG12, RPL23, NDUFC2, PABPC4, TUBA1A, KIF5B, NDUFA9, RPS27A, RAB11A, CERS2, ERH, ARRDC4, SLC26A3, STOML2, ATP5F1C, AK1, NPM1, PSMB4, FTH1, RAB13, BRD2, MGP, PLXNB2, SORT1, NOP53, LGALS9, GDI2, C1QBP, UCHL3, LAPTM4A, FAM234A, RPS3, ARF1, SHMT2, LMO4, RPL24, AHCYL1, WBP2, CRYZ, SYNGR1, CST3, ITGB4, AK2, GSTM1, TUBA1C, EBNA1BP2, ACAT1, RAB1A, CDC42SE1, MPC2, SOX2, H1-0, DYNLRB1, GPC1, FOSL2, TWF1, PPIH, CYB5R3, RNPS1, NSDHL, MMUT, AHCY, HMGA1, ESRP2, NIBAN2, RPL18, SRRM2, SRSF5, COL1A1, MINDY1, LSM6, ENSA, YWHAH, F11R, TXNRD1, PSMD4, TNFRSF1A, TOMM22, RPS25, EPAS1, MT-ATP8, CCT3, IVD, VDAC1, SARNP, RPS20, ALDOA, ERBB3, COPE, NDUFS8, RPL27, CA1, CNFN, TMBIM6, ANXA2, DSTN, TCF25, SLC14A1, DUOXA2, RAB25, PTP4A2, SUPT5H, KRT78, PHGDH, H1-10, RPS27, COQ9, DUOX2, BNIP3, NSMCE1, CST6, LSM7, ATP5F1A, MORF4L2, TMEM256, RPS5, HIGD2A, GPI, DAZAP2, SIRT6, LYPD3, LY6G6C, LAMP2, S100A8, ANP32B, WDR83OS, LDHA, KLF4, TPI1, PRDX2, FOS, PRR13, RPL19, TMEM59, HSPE1, KRT17, ESD, RPL3, PKM, MRPL11, SNRPD3, CAPNS1, RPL36, EPCAM, COL17A1, OARD1, CYCS, D2HGDH, CMC2, SDHD, HSP90AA1, BNIPL, SPINT2, PPIB, SSR2, DBI, ILF2, HADHA, NDUFA3
Column: 41598_2018_37397_MOESM10_ESM.xlsx-AUTOREGRESSIVE_D0_VS_D7_WOB29-Gene_Name
Caption: Dataset S4-(3)

Paper: PMC6345883 (part 9 of 17)
